Paper: PMC4827248
Source: Rummagene, which extracts columns of genes from supplementary tables. Genes are given as human symbols even where the study used another organism, and not in the table's order.

Column: v1.xml-Table_2-Gene_Symbol
Genes (12): PPM1G, FMN1, SLC6A3, OPRL1, NTRK1, MEF2D, PFKFB3, PIPOX, FIBP, SLC45A4, NAP1L2, SEPHS2
